Paper: PMC9395905
Source: Rummagene, which extracts columns of genes from supplementary tables. Genes are given as human symbols even where the study used another organism, and not in the table's order.

Column: 12325_2022_Article_2241.nxml--Interleukin
Caption: Interleukins involved in dermatological diseases, important associated comorbidities, and relevant experimental or approved therapeuticsIL-1α/βIL-RAIL-2IL-4IL-5IL-6IL-7IL-8IL-9IL-10IL-11IL-12IL-13IL-14IL-15IL-16IL-17IL-18IL-19IL-20IL-21IL-22IL-23IL-24IL-25IL-26IL-27IL-28IL-29IL-30IL-31IL-32IL-33IL-34IL-35IL-36IL-37IL-38IL-39
Genes (20): IFNL1, IL10, IL11, IL13, IL15, IL17A, IL18, IL2, IL22, IL26, IL27, IL31, IL34, IL37, IL38, IL4, IL5, IL6, IL7, IL9
